Gene lists read by software from the paper's tables and supplementary files (Rummagene). Names were converted to human gene symbols, whatever the organism studied; row order is not kept.

Genes (6): PSMC3 ACP2 WWOX CELF1 MTCH2 C1QTNF4
Column: OMCL2019-7210892.nxml--Gene_SNV
Caption: meta-analysis of clinically diagnosed late-onset Alzheimer's disease [213]; common risk genes are summarized in **Table 1**  Common risk genes identified in genetic meta-analysis of Alzheimer's disease and in the study of metabolic traits associated with mitochondrial and nuclear mitochondrial variants and genes [38]WWOXMTCH2PSMC3C1QTNF4CELF1ACP2

Paper: PMC6604285
